Source: Rummagene, which extracts columns of genes from supplementary tables. Genes are given as human symbols even where the study used another organism, and not in the table's order.

Genes (14): NFKB1, STAT3, BRCA1, HIF1A, SIRT1, MYC, SP1, MITF, HSF1, YY1, USF2, JUN, RELA, EGR1
Column: Table2.XLSX-Sheet1-TF; Table3.XLSX-Sheet1-TF_1
Caption: Click here for additional data file

Genes (27): KLF5, ATF1, NFKB2, RELA, MYC, VHL, HSF4, HSF1, ARNT, JUN, HSF2, LIMD1, NFKB1, ZFP36, MITF, SP1, HIF3A, SIRT1, BRCA1, FOXO4, USF2, HDAC7, EGR1, YY1, HIPK2, STAT3, HIF1A
Column: Table2.XLSX-Sheet1-TF_1; Table3.XLSX-Sheet1-TF
Caption: Click here for additional data file

Genes (190): SYNC, EFS, TXNRD1, B4GALT5, EVA1B, CERS6, CALB2, PTPN1, TFPI2, SH3RF2, PKP2, FCMR, TMEM119, ARHGEF17, CHCHD10, PGK1, ENAH, FBLN1, CANX, TFRC, ENPP4, FAM162B, ZPLD1, SINHCAF, VSIR, ADGRL2, CPA4, SLC7A3, DAW1, SLC12A8, DEPTOR, HEG1, PNCK, SLC1A5, MYRF, SVEP1, MFAP4, TNFAIP1, LRATD2, PGAM4, SERTAD2, CRABP2, SBSPON, IRF8, NEFH, ENC1, CD59, DIXDC1, PON2, ENPP5, ALDH1A1, TIPARP, DAPK1, LAYN, STAR, RAMP1, PDGFRL, CEMIP, RAB3IL1, PTK7, POSTN, SMPDL3A, CKAP5, LAMA1, DAGLB, KLHL4, NR5A1, COPZ2, NSG1, WWC1, CTSK, LEPROTL1, ANPEP, ALDH1B1, OLFML2A, TBL1X, MEIS1, EML4, CDK5RAP2, GABRA5, FNDC4, TNFRSF14, AMHR2, SERPINF1, DSG2, CCND2, PGAM1, GBP4, OAF, DAAM1, DUSP1, LARGE1, PLOD2, HOXB2, RAB11FIP1, C12orf57, ALDH1A2, SAT1, CD9, BNIP3L, GATA4, CTNNAL1, IGFBP6, P3H2, WDR86, TSPAN7, CLDN1, VASH2, STARD10, MATCAP2, EEF1A2, ALKAL2, UBXN8, STRA6, ANXA2R, IGFBP2, CDC42EP5, DRC11, BDKRB2, MME, AEBP1, RAB31, C10orf67, PCOLCE, RGS5, STC2, ADGRA2, F11R, LARP6, ZNF467, POPDC2, FXYD5, DCP2, TGFB3, NPPB, EZR, VAT1L, MOXD1, DRAM1, COL8A1, STOX2, CFD, RPL36, GALNT18, BNIP3, SYBU, HIF1A, GNPTAB, RERG, MMP11, SPRR2F, WIPF3, NR2F1, ABCC3, PIEZO2, PWWP3B, PROS1, TAFA2, HK2, ALKAL1, HSPB6, CTSV, RGS2, F3, KRT18, ITLN1, DRC9, HTRA1, AQP11, ACSL4, IFITM1, CD14, RASL11B, CAVIN2, MGARP, USP13, GPT2, LDHA, B3GNT2, DPYSL3, MEDAG, DNAH2, OLFML3, C1orf54, IRF1, SLC25A4, ADORA2B, SERPINA5, SH3GL3, GNG11
Column: Table3.XLSX-Sheet2-symbol
Caption: Click here for additional data file

Paper: PMC9540245
